Paper: PMC10278205
Source: Rummagene, which extracts columns of genes from supplementary tables. Genes are given as human symbols even where the study used another organism, and not in the table's order.

Column: PUL2-13-e12251-s001.docx-1-Closed
Caption: the similarity between the behavior of IL‐6 and that of each other cytokine (Table **S2**)  Supporting information  Click here for additional data file
Genes (15): CCL3, IL4, CXCL10, CCL27, IL18, KITLG, CXCL9, IL1RN, CLEC11A, HGF, TNF, CCL4, GDF15, CCL11, IFNG

Column: PUL2-13-e12251-s001.docx-1-Distant
Caption: the similarity between the behavior of IL‐6 and that of each other cytokine (Table **S2**)  Supporting information  Click here for additional data file
Genes (9): IL17A, IL15, TNFSF10, IL7, CCL7, IL13, CCL2, CCL5, CXCL1
